Gene lists read by software from the paper's tables and supplementary files (Rummagene). Names were converted to human gene symbols, whatever the organism studied; row order is not kept.

Genes (7): ACOT2 ACOT8 HILPDA GPX4 ACOT13 ACOT11 ACOT1
Column: Data_Sheet_1.docx-0-Gene
Caption: with β-actin as an internal control. The specific primer sequences used are listed in **Supplementary Table 1**  Click here for additional data file

Paper: PMC7758486
